Gene lists read by software from the paper's tables and supplementary files (Rummagene). Names were converted to human gene symbols, whatever the organism studied; row order is not kept.

Genes (1290): ABCA1, ABCA4, ABCC4, ABCC8, ABCG1, ABHD14A, ABHD14B, ABHD2, ABLIM1, ACAP3, ACER3, ACHE, ACKR4, ACOT4, ACP3, ACP5, ACSL6, ACTN4, ACVR1B, ADAM19, ADAM22, ADAMTS12, ADAMTS17, ADAMTS18, ADAMTS2, ADAMTS20, ADAMTS5, ADAMTS6, ADAMTSL1, ADCY7, ADGRA1, ADGRD1, ADGRG2, ADGRG6, ADORA2A, ADRA2B, AFAP1, AFF2, AFF4, AFG1L, AGO2, AGTPBP1, AGXT, AHRR, AKAP11, AKAP12, AKAP13, AKAP6, AKT3, ALG3, AMBP, AMER1, AMIGO1, AMIGO3, AMMECR1, ANGPTL4, ANKFY1, ANKIB1, ANKRD13D, ANKRD29, ANKRD31, ANKRD34B, ANKRD39, ANKRD50, ANKRD52, ANKRD9, ANLN, ANO3, ANO6, ANOS1, ANPEP, ANTXRL, AP5S1, APBA1, APH1B, APLN, APOA1, APOA4, APPL1, ARC, AREG, AREL1, ARFGEF2, ARFGEF3, ARHGAP28, ARHGAP40, ARHGAP42, ARHGDIG, ARHGEF10, ARHGEF28, ARHGEF37, ARK2C, ARNT2, ARRDC1, ARVCF, ASAP1, ASB2, ASCL1, ASPH, ASTN2, ASXL2, ATAD2B, ATAD5, ATG9B, ATMIN, ATP11A, ATP2B2, ATP6V1B1, ATP7A, ATP8A1, ATP9A, ATPSCKMT, ATRNL1, ATRX, ATXN1, ATXN3L, B3GALT5, BACH2, BBX, BCAN, BCAR1, BCAT1, BCL7A, BCR, BDP1, BEND2, BEND4, BHLHE22, BHLHE40, BICC1, BICD1, BICRAL, BIN1, BMPR1A, BNC2, BOLA3, BORA, BORCS6, BRCA1, BRD2, BRF1, BRINP1, BRSK1, BTAF1, BTBD19, BTBD7, C14orf132, C16orf96, C1QTNF4, C1orf210, C22orf39, C2CD4A, C4orf50, C5orf22, C8orf34, CA13, CACNB2, CACNG3, CALB2, CALCRL, CAMK1D, CAMK2N2, CAMSAP2, CAPN5, CAPN6, CAPN7, CARD19, CASP8AP2, CBS, CBX6, CBX7, CCBE1, CCDC102B, CCDC141, CCDC18, CCDC186, CCDC50, CCDC71, CCDC88A, CCDC92B, CCK, CCKBR, CCNJ, CCNQ, CCNT2, CCP110, CCR6, CCSAP, CCSER2, CD109, CD200R1L, CD226, CD86, CDC42SE1, CDH19, CDH22, CDH6, CDK19, CDK2AP2, CDKL5, CDKN1A, CDYL2, CEBPD, CELF2, CEMIP, CENPE, CEP128, CEP135, CEP170B, CEP85L, CERS1, CERS6, CFAP45, CGGBP1, CGNL1, CHAC1, CHAT, CHD9, CHORDC1, CHPF, CHRM3, CIC, CIDEC, CIITA, CIPC, CIT, CLCN4, CLDN10, CLDN23, CLDN3, CLDN7, CLIC5, CLOCK, CLSTN2, CMTM4, CMTM6, CMTR2, CNKSR2, CNNM4, CNP, CNTN5, CNTN6, COL15A1, COL23A1, COL24A1, COL25A1, COL26A1, COMMD6, CORO1B, CP, CPEB3, CPEB4, CPED1, CPLX1, CPNE7, CR1L, CRABP2, CRACD, CRAMP1, CREB1, CREB3L2, CREBRF, CRIP1, CRIP2, CRLF2, CRPPA, CRTAC1, CRTC1, CRYBA1, CSF3, CSMD2, CSNK2B, CTHRC1, CUL4B, CYB561, CYFIP2, CYLD, CYP24A1, CYP26B1, CYP7B1, CYSLTR2, DAAM2, DAPK3, DCAF11, DCLK3, DCP1A, DCP2, DCTN2, DDAH1, DDI1, DDIT4, DENND1B, DENND4A, DENND4C, DENND5A, DEPDC1, DGCR8, DGKB, DGKD, DGKE, DGKH, DGKQ, DHX29, DIAPH3, DICER1, DIP2B, DIP2C, DISC1, DMXL1, DNAAF9, DNAH12, DNAH3, DNAI3, DNAJB4, DNAJC5, DNASE1, DOCK10, DOCK2, DOCK3, DOCK4, DOCK8, DOK7, DPEP1, DPEP2, DPY19L3, DPY19L4, DPYSL5, DQX1, E2F7, ECM2, EDIL3, EFHC1, EGR2, EHD4, ELAVL2, ELK4, ELL2, ELMOD2, EML5, EML6, EMP1, EPB41L4A, EPB42, EPHA2, EPHA3, EPHA7, EPS15L1, EPS8L3, ERBB2, ERC1, ERO1B, ESR1, ESYT2, ETNK1, ETV5, F2R, FA2H, FABP3, FAM110B, FAM117B, FAM13C, FAM169A, FAM171B, FAM184A, FAM199X, FAM219A, FAM222A, FAM241A, FAM3B, FAM91A1, FANCB, FAP, FAR2, FAT3, FAXC, FBLN5, FBLN7, FBXL22, FBXL4, FBXO30, FBXO39, FBXW9, FDX2, FEM1C, FER, FEZF2, FGD4, FGD6, FGF11, FGF4, FHIP2A, FHOD3, FIGN, FKBP2, FKBP5, FLRT2, FLT3, FMC1, FMOD, FNDC3B, FOS, FOXD2, FOXE3, FOXG1, FOXN2, FOXN3, FOXP1, FOXRED1, FOXS1, FREM1, FREM2, FREM3, FRMPD4, FRS2, FRYL, FSTL3, FSTL5, FTO, FYB1, FYCO1, G2E3, G6PC2, GAB2, GAB3, GADL1, GAN, GAREM1, GARRE1, GAS2L3, GAS7, GBE1, GCAT, GCDH, GCNT3, GCNT4, GCNT7, GDA, GDF15, GEN1, GFOD1, GFRA1, GIPC3, GJA3, GJB1, GLI3, GLIS3, GLMP, GLRA3, GLS2, GMFB, GNA13, GNB4, GOLGA1, GPAM, GPATCH2L, GPC2, GPD1L, GPR141, GPR155, GPR35, GPR37L1, GPR50, GPR63, GPR65, GPR83, GPRC5B, GPRC5C, GPRIN3, GPX4, GRIA1, GRID2, GRIN2A, GRIN2C, GRIN3B, GRIP1, GRK5, GRM5, GTF3C4, GTPBP3, GUCY1A2, GULP1, GYG2, GYPC, HACD1, HACL2, HAPLN1, HAS2, HAUS3, HCFC2, HCN1, HDAC4, HDC, HECA, HECTD2, HECW2, HEG1, HELB, HEYL, HFM1, HGF, HHIP, HIC2, HIPK1, HLX, HMCN1, HMGA2, HNF4G, HOOK1, HOOK2, HOOK3, HOXA1, HRH1, HSD11B2, HSD17B1, HSPB2, HTT, HYAL2, ICE1, ID3, ID4, IDE, IFFO2, IFI27L2, IFITM1, IFNGR1, IGF1R, IGFBP5, IGSF9B, IHH, IKZF2, IL17D, IL17RD, IL1R1, IL21, IL2RA, IL31RA, IL7R, IL9R, INAVA, INO80C, INO80D, INO80E, INPP4A, INPP4B, IPCEF1, IQSEC1, IRAG1, ISG20, ISOC2, ITCH, ITGA2, ITGA4, ITGA9, ITGAV, ITPRIP, JAG2, JAK2, JAKMIP2, JHY, JMY, JUN, JUND, KAT6A, KATNIP, KBTBD11, KBTBD3, KBTBD8, KCNB2, KCNH1, KCNJ13, KCNN1, KCNQ5, KCNT2, KCTD21, KDM1B, KDM6A, KDM7A, KHK, KIAA0513, KIAA0753, KIAA1210, KIAA1328, KIAA1958, KIF11, KIF14, KIF26B, KIF27, KIF3A, KIF5A, KIRREL3, KIT, KITLG, KLC1, KLF12, KLF15, KLF2, KLF7, KLHL11, KNDC1, KPNA5, KRT23, KRT8, L3MBTL1, LANCL3, LARP4B, LATS2, LCORL, LCP2, LDLRAD3, LETM1, LGALS3, LGR5, LIFR, LIMS2, LIPE, LMBR1L, LMLN, LMNA, LNPEP, LONRF2, LOXL4, LPCAT1, LPIN1, LPP, LRCH2, LRP1B, LRP2, LRP6, LRRC18, LRRC46, LRRC49, LRRC73, LURAP1L, LZTS3, MAB21L4, MADD, MALL, MANEA, MAOB, MAP1A, MAP1B, MAP2, MAP2K6, MAP2K7, MAP3K1, MAP3K12, MAP3K7CL, MAP3K9, MAP9, MAPK8IP2, MAPK8IP3, MAPK9, MARCKSL1, MARF1, MATK, MBOAT2, MCM9, MCTP1, MDM2, MDM4, MED11, MED15, MEF2C, MEGF10, METTL27, MFAP3L, MGA, MGAT1, MGAT4A, MGAT5, MICAL2, MICAL3, MID1, MIDEAS, MIDN, MILR1, MINDY1, MINDY4, MIOX, MISP, MLKL, MLXIP, MLXIPL, MMP1, MMP3, MMP9, MOB3B, MOCOS, MOGS, MOK, MORN5, MOSMO, MRI1, MRPL4, MSTN, MT-ND4L, MTCL3, MTF1, MTHFD1L, MTMR12, MTR, MUC13, MXD3, MYBL1, MYCL, MYNN, MYO1A, MYO3B, MYO5A, MYO5B, MYSM1, NAALADL2, NADK2, NAGK, NALCN, NAV2, NAV3, NBEAL1, NCAM2, NCAN, NCAPG2, NCOA2, NCOA3, NCOA7, NDST3, NEBL, NEDD4, NEIL3, NELL1, NEXMIF, NF1, NFAT5, NFATC2, NFATC3, NFX1, NGEF, NHLRC2, NICN1, NKD1, NKX6-1, NLGN4Y, NOS1, NOX1, NOXO1, NPAS3, NPFFR2, NPR3, NPY4R, NR0B1, NR0B2, NR1D1, NRCAM, NRIP1, NRK, NSUN7, NT5DC4, NTRK2, NTSR1, NUAK2, NUDT8, NUP210, NWD2, NYAP2, OBSL1, OCLN, OGFRL1, OGN, OLFM2, OPRM1, OR51E2, OSBPL3, OSBPL6, OSBPL8, OVCH2, P2RX2, P2RX5, PACSIN2, PAG1, PAK3, PAN3, PANK3, PAPLN, PAPPA, PARVA, PCBP4, PCDH1, PCDH11X, PCDH17, PCGF3, PCGF5, PCLO, PCP4L1, PDE10A, PDE1A, PDE1C, PDE3A, PDE5A, PDE7B, PDGFRA, PDGFRB, PDIK1L, PDK2, PDXK, PDZD2, PDZK1IP1, PEAK1, PEAR1, PELO, PER2, PER3, PGAP1, PGBD5, PGC, PHC3, PHF6, PHIP, PHLDA2, PHLDA3, PHLDB2, PHTF2, PHYHIP, PI15, PIK3CG, PIK3R1, PIKFYVE, PIMREG, PIPOX, PITPNM2, PITPNM3, PKNOX1, PLA2G15, PLA2G4A, PLAG1, PLAGL2, PLCB1, PLCB2, PLCE1, PLCG2, PLCXD2, PLCXD3, PLD5, PLEKHA8, PLEKHH1, PLEKHH2, PLEKHM3, PLEKHN1, PLK3, PLPPR4, PLXNA4, PLXNB3, PMEL, PMP22, PNKP, POLG2, POLQ, POLR3A, PON1, POU2F1, PPFIA2, PPM1E, PPM1F, PPM1H, PPM1K, PPM1L, PPP1R16B, PPP1R37, PPP1R3D, PPP1R9A, PPP4R4, PRDM10, PRDM11, PRDM2, PRDX6, PREB, PRELID3A, PREX1, PREX2, PRICKLE1, PRIMA1, PRKCE, PRKG1, PRLH, PRLR, PROM1, PROX1, PRP4K, PRR14L, PRR15L, PRRC2B, PRSS35, PRUNE1, PRUNE2, PTAR1, PTCH1, PTH2R, PTPN1, PTPN14, PTPN21, PTPRB, PTPRD, PTPRN, PTPRO, PUSL1, QKI, QSER1, QSOX1, R3HDML, RAB11FIP2, RAB2B, RAB36, RAB3C, RADX, RALGPS1, RAP1GAP, RAPGEFL1, RASAL1, RASAL2, RASD1, RASGEF1C, RASGRF2, RASSF1, RBFOX1, RBM33, RBM8A, RBMS3, RBPJ, RC3H1, RC3H2, RCOR1, RD3, RDH16, RDX, RELA, RELL2, RERG, RFX3, RFX7, RGS12, RGS9, RHOB, RHOBTB3, RHOD, RHOJ, RHOQ, RIBC2, RICTOR, RIMBP2, RIMS2, RIOK3, RIPOR3, RNF144A, RNF144B, RNF151, RNF170, RNF180, RNF19B, RNF24, RO60, ROM1, RORA, RPE65, RPS6KA3, RPS6KA6, RTEL1, RTN3, RTN4RL2, RUNX1, RUNX1T1, RUNX2, RUSC1, RYR2, RYR3, S100A1, S100A12, S100A14, S1PR3, SACK1C, SACK1G, SACS, SAMD12, SASH1, SBF2, SBK1, SBSPON, SCEL, SCML2, SCN1B, SCN3A, SCN8A, SCO2, SCRN2, SCT, SCUBE1, SDC4, SDCBP2, SEL1L, SEMA3A, SEMA3B, SEMA3C, SEMA3F, SEMA4B, SEPTIN2, SERINC2, SERINC5, SESN2, SESN3, SETD7, SFMBT1, SFMBT2, SGCD, SGCG, SGCZ, SGPP1, SGSH, SH3PXD2A, SH3TC1, SHC3, SIX4, SKI, SLC16A7, SLC20A1, SLC22A15, SLC22A31, SLC22A4, SLC23A1, SLC24A4, SLC25A38, SLC26A2, SLC27A6, SLC30A10, SLC30A8, SLC35G1, SLC36A4, SLC38A1, SLC38A6, SLC39A10, SLC39A6, SLC44A5, SLC4A10, SLC4A11, SLC4A2, SLC4A7, SLC51A, SLC5A10, SLC5A6, SLC5A7, SLC61A1, SLC66A1, SLC6A1, SLC6A14, SLC6A6, SLC6A8, SLC7A2, SLC7A4, SLC7A7, SLC9A1, SLCO4C1, SLCO5A1, SLITRK6, SLK, SMAD9, SMIM10L1, SMPD1, SMPD3, SMURF1, SNTG1, SNX13, SNX29, SNX33, SNX8, SOAT1, SORCS2, SOX17, SOX6, SP4, SPATA6, SPECC1L, SPEF2, SPIRE2, SPOCK1, SPOCK2, SPON1, SPON2, SPOPL, SPP1, SREBF1, SREK1, SRXN1, SSBP2, ST18, ST3GAL1, ST3GAL4, ST6GALNAC1, ST6GALNAC3, ST8SIA4, ST8SIA6, STAC, STAM, STARD13, STEAP2, STN1, STOX2, STX3, SUGP2, SULF1, SUPT7L, SV2C, SYK, SYNE1, SYNE3, SYNJ1, SYNPO2, SYT14, SYT16, SYT4, SYT9, SYTL5, TAB3, TACSTD2, TAF4B, TAFA3, TAGLN2, TANC1, TANC2, TAP1, TBC1D14, TBC1D2B, TBC1D5, TBX20, TCF15, TCF7, TCN2, TEAD1, TEKT1, TEKT3, TENM1, TENT5C, TENT5D, TESK2, TET1, TET2, TFEC, TGFBR3, TGFBRAP1, THBS2, THEMIS, THOC2, THRB, THSD4, TIAM1, TLCD1, TLL2, TLN2, TLR7, TM4SF4, TM6SF2, TMBIM6, TMEM115, TMEM164, TMEM171, TMEM179, TMEM198, TMEM201, TMEM223, TMEM35B, TMEM45A, TMEM67, TMEM71, TMEM86A, TMPRSS15, TMTC4, TNFRSF14, TNFRSF21, TNFSF11, TNIP1, TNK2, TNKS2, TNMD, TNNT2, TNPO1, TNRC6A, TNS3, TNS4, TP53RK, TPPP3, TRADD, TRAF3, TRAF6, TRAPPC9, TRHDE, TRIB1, TRIM2, TRIM35, TRIM54, TRIQK, TRPM1, TRPS1, TRPV3, TSFM, TSHB, TSPAN1, TSPAN4, TSPAN5, TSPAN6, TSPAN9, TTBK1, TTBK2, TTC28, TTC9, TTLL7, TTYH3, TUBA1B, TUBA4B, TUBB3, TULP1, TULP4, TXNIP, TYSND1, UBASH3B, UBE2M, UBR1, UBXN7, ULK3, UNC13C, UNC5C, UNC5D, UNC79, USF3, USP12, USP13, USP2, USP24, USP43, USP53, VANGL1, VASH1, VAT1L, VIPR2, VNN1, VTN, WARS2, WASF1, WDFY3, WDR27, WHRN, WNT4, XKR4, XPNPEP2, XRN1, XYLT1, YPEL4, ZBED4, ZBTB21, ZBTB32, ZBTB34, ZBTB37, ZBTB41, ZBTB43, ZBTB44, ZBTB5, ZC2HC1A, ZC3H10, ZC3H12B, ZC3H12C, ZCCHC24, ZDBF2, ZDHHC15, ZDHHC8, ZEB2, ZFYVE26, ZHX1, ZMAT3, ZMYND8, ZNF106, ZNF366, ZNF367, ZNF385D, ZNF407, ZNF467, ZNF469, ZNF488, ZNF507, ZNF512, ZNF536, ZNF618, ZNF654, ZNF827, ZNF831, ZP1, ZRANB3
Column: mmc6.xlsx-SD_vs_SY0_15-Unnamed_7
Caption: Multimedia component 6

Genes (330): ABHD14A, ABHD14B, ABLIM1, ACHE, ACKR4, ACVR1B, ADAMTS6, ADRA2B, AGO2, AHRR, ALB, AMBP, AMIGO1, AMMECR1, ANKDD1B, ANKRD31, ANKRD34B, ANKRD39, ANKRD66, ANKRD9, ANO3, APLN, APPL1, AREL1, ARFGEF3, ARHGDIG, ASB14, ASCL1, ASCL3, ATP5IF1, ATP7A, B3GALT5, BACH2, BCAT1, BHLHE22, BOLA3, BORCS6, BTBD7, C11orf16, C2CD4A, C4A, C4orf50, C7, CACNB4, CAPN6, CASP8AP2, CCDC50, CCNJ, CCNQ, CD1B, CD55, CDKL5, CDX2, CEBPD, CEP128, CEP85L, CFAP97D1, CHCHD10, CIART, CIC, CLCN4, CLIC5, CLSTN2, CMTM4, COL2A1, CP, CRB2, CRYBA1, CSPG5, CSRNP3, DAPK3, DCAF11, DCP2, DDIT4, DENND1B, DEPDC1, DGCR8, DGKD, DGKE, DGKH, DGKQ, DHX29, DICER1, DIRAS1, DMXL1, DNAH12, DNAH3, DNAI2, DOCK3, DOK7, DPEP2, DUSP4, EBF2, EGR2, ELK4, EPB42, EPHA8, ERC1, ESR1, ETV5, F5, FAHD2A, FAM181B, FAM219A, FAM222A, FBXO39, FGD4, FGF11, FJX1, FLRT2, FRS2, FSTL3, FSTL5, GAB2, GAN, GAS7, GDF6, GNAT3, GPATCH2L, GPR83, GRIN2A, GRIP2, GRK5, HAL, HAS2, HCFC2, HELB, HEPACAM, HEYL, HIC2, HLX, HMCN1, HOOK3, HTR2A, HYI, ID4, IGFALS, IGFBP5, IKZF2, IL1R1, IMP3, INO80D, INO80E, IPCEF1, ISLR2, JUND, KBTBD3, KCNB2, KCNMB4, KCNT2, KCTD21, KEL, KIAA1958, KIF14, KIF5A, KIFBP, KLF7, KPNA7, LMLN, LPP, LRFN1, LRP1B, LRP2, LRRC17, LRRC61, LZTS3, MAP3K12, MAP3K9, MAP9, MAPK9, MASP2, MDM2, MDM4, MED11, MED15, MEF2C, MGAT1, MGAT5, MIDEAS, MMP27, MOSMO, MTCL3, MUC6, MYC, MYCL, MYL1, MYO3B, MYSM1, NAALADL2, NANOS1, NBEAL1, NCAN, NCOA3, NDUFAB1, NEBL, NEFH, NEXMIF, NFAT5, NFX1, NIPSNAP1, NKX2-3, NKX6-1, NPAS2, NR1D1, NRIP1, NUDT8, OLFML1, ONECUT3, PADI2, PANK3, PAPLN, PAPPA, PCGF3, PCGF5, PCP4L1, PDE4C, PDIA2, PER2, PER3, PHC3, PHIP, PHOSPHO1, PI15, PIKFYVE, PITPNM3, PKP1, PLCB2, PLCG2, PLCXD2, PLEKHA8, PNLDC1, PON1, PPFIA2, PPM1F, PPP1R1A, PPP1R37, PRR14L, PTAR1, PTCRA, PUSL1, PYURF, RAB2B, RAB3C, RASGEF1C, RASSF1, RBFOX3, RHAG, RHOJ, RIBC2, RICTOR, RNF144B, RO60, ROPN1L, RPE65, RPS6KA6, RRS1, SBK1, SCN1B, SCN4A, SCUBE1, SESN3, SFMBT2, SFT2D3, SGCD, SLC1A6, SLC22A15, SLC26A1, SLC26A2, SLC30A8, SLC38A1, SLC39A10, SLC39A6, SLC4A10, SLITRK3, SLITRK6, SOX17, SP5, SPATA4, SPEF2, SPINK7, SPON2, SPOPL, SRA1, SREK1, SST, SSTR3, STAB2, STARD13, SUGP2, SYNE3, SYT14, SYTL5, TDRD12, THRSP, THSD4, TM6SF2, TMEM179, TMEM67, TMEM71, TMPRSS15, TNFRSF14, TNK2, TNNI2, TRAF3, TRIB1, TRPV1, TRPV3, TSFM, TTBK1, TTBK2, UBE2M, USF3, USP2, USP53, VIT, ZBTB21, ZBTB34, ZBTB43, ZC3H12B, ZDHHC8, ZHX1, ZNF385C, ZNF385D, ZNF467, ZNF507, ZNF536, ZNF654, ZNF827, ZPLD1, ZRANB3
Column: mmc6.xlsx-SD_vs_SY0_30-Unnamed_7
Caption: Multimedia component 6

Paper: PMC9136271 (part 1 of 3)
